Paper: PMC6978517 (part 1 of 6)
Source: Rummagene, which extracts columns of genes from supplementary tables. Genes are given as human symbols even where the study used another organism, and not in the table's order.

Column: 41467_2019_14262_MOESM4_ESM.xls-Up-regulated_genes-TGFβ2-induced_formation_of_lipid_droplets_is_necessary_for_acidosis-driven_EMT_and_metastatic_spreading_of_cancer_cells
Caption: while 306 transcripts were significantly downregulated in the same three cell types (FDR < 0.0**1**)  Supplementary Data 1
Genes (2240): AASDH, AASS, ABCA2, ABCA3, ABCB7, ABCC3, ABCD3, ABCE1, ABHD10, ABI2, ABL2, ABTB3, ACAD11, ACADS, ACADVL, ACAT1, ACBD4, ACBD7, ACO1, ACRBP, ACSL1, ACSL4, ACSS2, ACTA2, ACTG2, ACTN1, ACTR3B, ACTR6, ACVR2B, ACYP1, ADA, ADAM11, ADAM19, ADAMTSL4, ADAP2, ADAT2, ADCY3, ADD2, ADGRL1, ADGRL2, ADIPOR2, ADM, ADORA2A, ADORA2B, ADSS1, ADTRP, AFAP1L1, AFDN, AGFG1, AGL, AGMAT, AGO2, AGO3, AGO4, AGTPBP1, AHCTF1, AHCYL1, AHDC1, AHI1, AIG1, AKAP12, AKAP17A, AKAP8L, AKNA, AKT1, AKT2, AKT3, ALCAM, ALDH18A1, ALDH2, ALDH5A1, ALDH6A1, ALDOC, ALG10B, ALKBH6, ALPK1, ALX3, AMIGO1, AMN1, AMOTL2, AMPD2, AMPD3, AMT, AMY2B, ANAPC15, ANGPTL4, ANKH, ANKRA2, ANKRD12, ANKRD13B, ANKRD27, ANKRD29, ANKRD34A, ANKRD6, ANKRD9, ANXA6, AOC2, AOC3, AP3B2, AP3M1, AP3M2, AP3S2, AP4B1, APIP, APOC1, APOE, APPL1, AQP11, AREG, ARFGAP1, ARFGEF3, ARG2, ARHGAP29, ARHGAP39, ARHGAP40, ARHGEF17, ARHGEF25, ARHGEF28, ARHGEF4, ARID3A, ARID3B, ARL10, ARL2, ARL4A, ARL4C, ARL5B, ARL8B, ARMC10, ARRDC4, ARSI, ARTN, ARVCF, ASAP1, ASB1, ASB13, ASGR1, ASIC3, ASMTL, ASNS, ASPHD1, ASPNAT, ASS1, ASXL2, ATAT1, ATF1, ATF3, ATG16L2, ATOH8, ATP11B, ATP13A3, ATP1A1, ATP2A1, ATP5PB, ATP6V0A1, ATP6V0A2, ATP6V1B1, ATP9A, ATR, ATXN1, ATXN7L2, ATXN7L3B, AXIN1, AXL, AZIN1, B3GALNT2, B4GALNT4, B4GALT2, B4GALT3, B4GALT6, BAG3, BAG5, BAIAP3, BANF1, BASP1, BATF3, BAX, BAZ1A, BBC3, BBS2, BBX, BCAM, BCAR3, BCAT2, BCL2, BDKRB1, BDKRB2, BEND4, BEND7, BEX2, BHLHE40, BHLHE41, BICC1, BICD1, BICDL1, BIVM, BKGD, BLTP3A, BMERB1, BMP2K, BMP8A, BMP8B, BNC2, BRAF, BRD1, BRD4, BRD7, BRI3, BRSK1, BSPRY, BTAF1, BTBD19, BTBD3, BTBD8, BTC, BTG1, BTG3, BTN3A2, BUD23, C10orf67, C11orf24, C11orf68, C11orf86, C15orf61, C16orf46, C17orf67, C19orf12, C1GALT1C1, C1QL1, C1QTNF1, C1QTNF3, C1R, C1RL, C1S, C1orf115, C1orf198, C6orf120, C6orf136, C6orf141, C8orf76, C9orf72, CA11, CA5B, CA9, CACNA1F, CACNA2D1, CACTIN, CAD, CADM4, CALB2, CALCOCO1, CAMK1, CAMK2A, CAMKK1, CAMKK2, CAMTA1, CAP2, CAPN12, CAPN15, CAPRIN2, CAPZA1, CARD10, CARD8, CASP9, CBARP, CBFA2T2, CBLC, CBX7, CBY1, CCDC112, CCDC146, CCDC154, CCDC191, CCDC25, CCDC28A, CCDC28B, CCDC40, CCDC71L, CCDC78, CCDC80, CCDC88C, CCDC9, CCL20, CCN2, CCN5, CCNB1IP1, CCNL2, CCNT1, CCSAP, CD200R1, CD40, CD44, CD58, CD70, CD99L2, CDC42BPB, CDC42EP1, CDC42EP2, CDC42EP3, CDC50B, CDH2, CDIP1, CDK18, CDK3, CDKL1, CDKN2A, CEBPB, CEBPD, CEBPG, CECR2, CELSR2, CELSR3, CENPC, CENPV, CENPW, CEP135, CEP170B, CEP290, CEP43, CEP68, CEP70, CEPT1, CERCAM, CERS4, CFAP20DC, CFAP263, CFAP36, CFAP53, CFAP97, CFB, CFLAR, CGGBP1, CHCHD6, CHEK2, CHKA, CHML, CHMP1B, CHPT1, CHRNB1, CHTF18, CIAO2B, CIB1, CIBAR1, CINP, CISH, CITED4, CKB, CKS2, CLCC1, CLCN7, CLDN12, CLDN3, CLDN7, CLDN9, CLDND1, CLEC12A, CLIC4, CLIP2, CLN8, CLPB, CLSTN3, CMTR2, CNOT6, CNOT6L, CNTNAP1, CNTRL, COA4, COA6, COBL, COCH, COL18A1, COL23A1, COL4A1, COL4A2, COL8A2, COPG2, COQ3, COQ8A, CORO6, COX17, COX6B1, CP, CPD, CPE, CPEB1, CPNE1, CPNE7, CPPED1, CPSF6, CPT1C, CRACR2B, CRAMP1, CREB3L2, CREB5, CRELD1, CRIM1, CRIP2, CRIPT, CRLF3, CRTC1, CRTC3, CRYAB, CSF1, CSF2, CSNK1E, CSNK2A2, CSRP2, CSTA, CTBS, CTC1, CTDSP2, CTNNAL1, CTSC, CTTNBP2NL, CTXN1, CUL7, CUTC, CXCL1, CXCL2, CXCL3, CXCL8, CYB561D1, CYCS, CYFIP2, CYP1A1, CYP1B1, CYP24A1, CYSTM1, DARS2, DBT, DCAF1, DCAF16, DCAF4, DCAF6, DCBLD1, DCLK2, DCST2, DCUN1D2, DDAH1, DDHD1, DDHD2, DDI2, DDIT3, DDIT4, DDX19B, DDX20, DDX50, DECR2, DELE1, DENND2D, DENND5A, DEPDC7, DESI2, DFFA, DGKD, DGKE, DHODH, DHPS, DHRS7, DHTKD1, DHX34, DHX38, DICER1, DIO2, DIP2A, DIS3, DKK3, DLC1, DLG1, DLG4, DLGAP4, DLL3, DMAC1, DMAC2, DMAC2L, DMD, DMKN, DMTN, DNAAF3, DNAAF9, DNAH1, DNAH17, DNAJC22, DNAJC25, DNAJC6, DNHD1, DNM1, DNPH1, DOCK6, DOCK7, DOCK9, DOK1, DORIP1, DPH3, DPH5, DRAM1, DRAM2, DRC10, DSE, DST, DTD1, DTNB, DTX2, DTX3, DTX4, DUS2, DUS4L, DUSP1, DUSP16, DUSP18, DUSP3, DUSP6, DYNLT2, DYRK3, DZIP1, E2F5, E4F1, EARS2, ECHDC2, ECI1, ECI2, ECPAS, EDEM1, EEF1AKMT3, EEF2KMT, EFEMP1, EFEMP2, EFHD2, EFNA1, EFNA5, EFS, EGR1, EHBP1, EID2B, EIF2A, EIF2D, EIF3D, EIF3K, EIF3L, EIF3M, EIF4E3, ELAPOR2, ELK4, ELOB, ELP1, EMD, EML2, ENAH, ENDOG, ENDOV, ENO1, ENO2, ENPP1, ENTPD4, ENTPD6, ENTPD7, ENTR1, EP400, EPAS1, EPB41L2, EPCAM, EPOP, EPOR, ERCC4, ERCC6L2, EREG, ERO1A, ERO1B, ERRFI1, ERV3-1, ERVMER34-1, ESPN, ESYT3, ETFA, ETS1, ETV4, ETV5, EVA1C, EVL, EXD3, EXOC1, EXOC2, EXOC3L4, EXOC6, EXOSC7, EXPH5, EXT1, F3, FABP5, FADS2, FADS3, FAHD1, FAHD2B, FAM114A1, FAM131C, FAM162A, FAM169A, FAM171A1, FAM193B, FAM20B, FAM216A, FAM227A, FAM229A, FAM241A, FAM50A, FAM81A, FARP1, FAS, FASTKD4, FAXC, FBH1, FBL, FBXL2, FBXO17, FBXO2, FBXO27, FBXO30, FBXO44, FBXO46, FBXW11, FCHO2, FCHSD2, FDFT1, FERMT2, FEZ1, FGD1, FGD6, FGFBP1, FGFR1OP2, FGFR2, FGFR4, FHIP2A, FHL1, FHOD1, FIG4, FILIP1L, FIP1L1, FJX1, FKBP1B, FKBP3, FKBP5, FKTN, FLOT1, FLYWCH1, FMNL1, FMNL2, FNBP4, FNIP1, FOSL2, FOXN2, FRA10AC1, FRRS1, FSD1, FSD1L, FST, FTCD, FTL, FUBP1, FUT1, FXR2, FYB1, FZD3, GABBR1, GABPB2, GABRE, GABRP, GABRR2, GADD45A, GADD45B, GALC, GALNT11, GANAB, GAREM2, GARNL3, GAS2L3, GATAD2B, GATD1, GATM, GBA2, GBE1, GCA, GCDH, GCFC2, GCSH, GDAP2, GDF15, GDI1, GDPD5, GEM, GEMIN8, GFOD1, GFPT2, GGA1, GGT5, GGT7, GJA1, GJC2, GK5, GKAP1, GLB1L2, GLDC, GLDN, GLMN, GLO1, GLRB, GLS2, GLUD1, GLUD2, GMEB1, GNAI3, GNAL, GNAQ, GNAS, GNG12, GNG5, GNG5B, GNL3, GNLY, GNPAT, GNPDA1, GNPNAT1, GNPTAB, GNRH1, GOT1, GPATCH2L, GPBP1, GPBP1L1, GPC2, GPD1L, GPI, GPLD1, GPR107, GPR135, GPR156, GPR157, GPR176, GPR180, GPR27, GPR3, GPR63, GPR68, GPR75, GPRIN2, GPSM1, GPSM2, GPX3, GRAMD1A, GRB14, GRB7, GRHL1, GRINA, GRPEL1, GRSF1, GSAP, GSDME, GSE1, GSK3B, GSTM2, GSTM4, GSTO2, GTF2E2, GTPBP1, GUCA1B, H1-0, H1-10, H6PD, HABP4, HACD1, HACE1, HACL1, HAGH, HAGHL, HAP1, HAPLN2, HAS3, HBEGF, HBP1, HCFC1R1, HDAC5, HDAC9, HDGFL3, HEATR4, HECA, HECTD4, HELB, HENMT1, HERC4, HERPUD2, HES1, HEXB, HEYL, HHEX, HIBADH, HIC1, HIF1A, HINT3, HIPK1, HIVEP1, HIVEP2, HK2, HLTF, HMCES, HMGA2, HMGCS1, HMGN4, HMGXB3, HMGXB4, HNRNPH1, HNRNPH3, HNRNPU, HOMER2, HOOK1, HOXA11, HOXA9, HOXB8, HOXC4, HOXC8, HPCAL4, HPDL, HPRT1, HS2ST1, HSD11B2, HSD17B7, HSD17B8, HSF2, HSP90B1, HSPA4L, HSPB1, HSPBAP1, HTR2C, HYCC1, HYI, HYPK, IARS2, ICA1, ICA1L, ICAM1, ICAM5, ICOSLG, ID3, IDH2, IDH3G, IDI1, IER2, IER3, IER5L, IFFO2, IFNAR2, IFNGR2, IFT122, IFT140, IFT27, IFT43, IFT57, IFT81, IGF2BP2, IGFALS, IGFBP4, IGFBP7, IGFL4, IGFN1, IGIP, IL11, IL13RA1, IL17RD, IL18, IL1A, IL1B, IL1R1, IL1RAP, IL20RA, IL24, IL27RA, IL32, IL36G, IL4R, IL7R, ILDR1, INAFM2, ING4, INKA2, INO80C, INPP5E, INPP5F, INTS6, INTS8, IQGAP1, IQSEC1, IQSEC2, IRAK2, IRAK3, IRF2BP2, IRF6, IRS1, IRS2, IRX2, ISOC1, ITGA2, ITGB3, ITGB5, ITSN2, IVNS1ABP, JAG2, JAK3, JARID2, JAZF1, JPH2, JUN, JUNB, KANK3, KANSL1L, KBTBD11, KBTBD2, KCNC4, KCND1, KCNG3, KCNJ11, KCNJ14, KCNJ2, KCNK15, KCNK3, KCNK5, KCNMB4, KCNQ4, KCTD11, KCTD12, KCTD5, KCTD6, KCTD7, KDM5C, KDM6B, KDM7A, KDSR, KHNYN, KIAA0930, KIAA1191, KIAA1328, KIAA1549, KIAA1958, KICS2, KIF13B, KIF16B, KIF3A, KIF7, KIFC3, KLC1, KLC3, KLC4, KLF11, KLF12, KLF7, KLF9, KLHL11, KLHL15, KLHL23, KLHL24, KLHL29, KLHL31, KLHL36, KLHL42, KLHL5, KLHL8, KLHL9, KLRG2, KMT5B, KNTC1, KPNA5, KRABD3, KREMEN2, KRT7, KRT75, KRT80, KRT81, KRT86, KRTCAP3, KYAT1, KYAT3, KYNU, L3MBTL1, LACC1, LACTB, LAMA1, LAMB1, LAMTOR5, LARGE2, LARP1B, LARP6, LARS1, LCOR, LCORL, LDOC1, LENG8, LEPROT, LGALS1, LHPP, LIF, LIG3, LIG4, LIN7C, LIPT1, LITAF, LIX1L, LMTK1, LNP1, LONP1, LONRF1, LONRF3, LOXL2, LPAR1, LPAR3, LPAR6, LPGAT1, LPIN1, LRATD1, LRATD2, LRCH3, LRIG1, LRIG2, LRP12, LRP3, LRP5, LRP8, LRRC14, LRRC23, LRRC28, LRRC39, LRRC56, LRRC58, LRRC75B, LRRC8B, LRRC8E, LRRIQ3, LSM11, LSM14A, LSR, LTB, LTBP2, LTBP4, LYN, LYPD6B, LYRM4, LYST, LZTS3, MACIR, MACROD1, MAFF, MAGI2, MAGI3, MAL2, MAN2A2, MANF, MAP3K10, MAP3K20, MAP3K21, MAP3K5, MAP3K8, MAP3K9, MAP7D3, MAPK13, MAPK1IP1L, MAPK8, MAPK8IP1, MAPKAPK2, MARCHF6, MARCHF9, MAST2, MAST4, MATCAP2, MATK, MBNL2, MBP, MCF2L2, MCOLN2, MCOLN3, MCTP1, MDM4, ME1, MED30, MED7, MEGF6, MESP1, MET, METAP1, METRN, METTL15, METTL22, METTL2B, MEX3B, MFF, MFGE8, MFHAS1, MFNG, MFSD2A, MGAT1, MGAT4B, MGST1, MIA3, MIB1, MICAL2, MIGA1, MILR1, MINAR1, MIPOL1, MISO1, MKLN1, MLF1, MLF2, MLH3, MLLT6, MLST8, MLXIP, MLXIPL, MMP15, MMRN2, MOAP1, MOGS, MOK, MON1B, MORN4, MOSMO, MOSPD2, MOV10, MPLKIP, MRPL28, MRPL4, MRPL42, MRPL46, MRPS18B, MRS2, MRTFA, MSANTD3, MSANTD4, MSC, MSL2, MSMO1, MSRB3, MSS51, MT1F, MT2A, MTCL1, MTCL2, MTERF2, MTHFD1L, MTMR11, MTMR14, MTMR3, MTRFR, MTSS1, MTURN, MTUS1, MTX3, MUC2, MUS81, MVD, MXI1, MYB, MYBBP1A, MYC, MYEF2, MYH3, MYL12B, MYO1D, MYO6, MYOM1, MYPN, MYRF, MZF1, N4BP3, NAB2, NACA, NADK2, NAE1, NAF1, NAGS, NALCN, NANP, NAP1L1, NAT10, NAV2, NBPF14, NBPF15, NBPF3, NBPF9, NCBP2, NCBP2AS2, NCOA7, NCR3LG1, NCS1, NDEL1, NDRG1, NDUFAF2, NDUFAF3, NDUFAF7, NDUFB4, NDUFS2, NDUFS5, NDUFV2, NEDD4, NEDD9, NEIL2, NEK6, NELFE, NEURL1, NEURL3, NEUROG2, NF2, NFAM1, NFATC4, NFE2L3, NFIB, NFKB1, NFKB2, NFKBIA, NFKBIB, NFKBID, NFKBIE, NGFR, NGRN, NHERF2, NHP2, NIBAN2, NIN, NINJ1, NINL, NIPA1, NIPAL2, NIPAL4, NIPSNAP1, NIPSNAP2, NIPSNAP3A, NIT2, NKD2, NKTR, NKX1-2, NKX2-1, NKX2-5, NKX2-8, NLGN2, NLK, NLN, NLRP1, NME3, NME4, NMNAT3, NMT2, NMU, NNT, NOAZFP, NOB1, NOL12, NOP53, NOTCH2, NPDC1, NPHP3, NPR1, NPW, NQO1, NR1H3, NR2C1, NR4A1, NRAS, NRBP2, NRCAM, NREP, NRXN2, NSMAF, NSUN7, NT5DC3, NT5M, NTN5, NUAK2, NUBPL, NUCB2, NUDCD2, NUDT12, NUDT14, NUDT19, NUDT3, NUFIP2, NUMA1, NUMBL, NUP210, NUP62CL, NUP93, NUPR1, NXPE3, NYAP1, OAT, OBSCN, OCLN, OCRL, ODF2, OFD1, OGA, OGDH, OGDHL, OGFRL1, OGG1, OGT, OLFM2, OLR1, OMA1, OPA3, OPLAH, ORAI2, OSBP2, OSBPL2, OSER1, OSGEPL1, OSGIN2, OSMR, OTUB2, OTUD1, OTUD3, OTULIN, OVGP1, OXSR1, P2RX4, P2RX5, P4HA1, P4HA2, P4HTM, PA2G4, PAAF1, PABPC4L, PACS2, PACSIN1, PADI2, PAIP2, PAN2, PANK3, PANK4, PAQR3, PAQR5, PARM1, PATJ, PAWR, PAX9, PC, PCBD1, PCCA, PCCB, PCED1A, PCGF1, PCID2, PCK2, PCNP, PCNX1, PCOLCE2, PCSK4, PCSK9, PDCD11, PDCD2L, PDCD5, PDE10A, PDE3B, PDE4DIP, PDE7A, PDE8A, PDGFB, PDHA1, PDHX, PDIA2, PDIA5, PDK1, PDK3, PDP1, PDP2, PDZK1IP1, PEX11A, PEX13, PEX5, PFDN2, PFKFB2, PFKM, PGGHG, PGM3, PHETA2, PHF10, PHF13, PHF21B, PHF7, PHGDH, PHKA2, PHLDA1, PHLDA2, PHLDB2, PHLPP2, PHTF1, PHYKPL, PI15, PIAS3, PIGA, PIGL, PIGZ, PIK3C2A, PILRA, PIM3, PIP5KL1, PIPOX, PISD, PITPNM2, PITPNM3, PKD1, PKP4, PLA2G12A, PLAG1, PLAU, PLCG1, PLD3, PLD6, PLEKHA6, PLEKHA8, PLEKHF1, PLEKHG2, PLEKHG4, PLEKHH1, PLEKHO1, PLIN2, PLK2, PLK3, PLLP, PLOD2, PLPP5, PLRG1, PLTP, PLXND1, PM20D2, PMP22, PMPCA, PNISR, PNMA1, PNN, PNO1, PNPLA5, PNPLA6, PNRC1, POC1B, PODXL2, POFUT4, POGZ, POLD4, POLG, POLG2, POLR1H, POLR3D, POLR3G, POLR3GL, POM121, POMGNT1, POPDC1, POPDC3, POU6F1, PPARG, PPFIA4, PPFIBP1, PPID, PPIL6, PPM1A, PPM1E, PPM1J, PPME1, PPP1R12B, PPP1R13L, PPP1R15A, PPP1R15B, PPP1R35, PPP1R3B, PPP1R3E, PPP1R3F, PPP1R3G, PPP2R2C, PPP2R3C, PPP2R5C, PPP3CA, PPP4R4, PPRC1, PRDM15, PRDM5, PRDM8, PRDX4, PRELID2, PRKAA2, PRKAG2, PRKAR2B, PRKCSH, PRKD1, PRKD3, PRMT1, PRMT3, PRNP, PROSER2, PROSER3, PRPF38B, PRPF39, PRR14L, PRR3, PRRC2A, PRSS12, PRSS21, PRX, PSD3, PSME3IP1, PSMG4, PSRC1, PTAFR, PTAR1, PTDSS2, PTGFRN, PTGS1, PTGS2, PTMS, PTOV1, PTP4A1, PTP4A3, PTPDC1, PTPN12, PTPN2, PTPN21, PTPRE, PTPRF, PTRHD1, PTTG1, PUS7, PVR, PWWP2A, PXYLP1, PYCR2, PYGL, PYGO1, QPCTL, QRICH1, QTRT2, RAB11FIP3, RAB17, RAB31, RAB32, RAB3B, RAB3D, RAB3IL1, RAB3IP, RACK1, RAD18, RAD54L2, RAI14, RALA, RALGPS1, RANGAP1, RAP1A, RAP2C, RAPGEF3, RAPH1, RARRES1, RASA1, RASA2, RASAL2, RASD2, RASGEF1A, RASGRP2, RASSF3, RBKS, RBL2, RBM11, RBM12, RBM12B, RBM15, RBM24, RBM25, RBM26, RBM28, RBM48, RBMXL1, RBP1, RBPJ, RBPMS2, RBSN, RCCD1, RDH11, REEP2, RELB, REPIN1, RESF1, REST, RFK, RFLNB, RGCC, RGL3, RGS11, RHBDF2, RHCG, RHOBTB1, RHOBTB3, RHOQ, RHOT2, RICTOR, RILP, RILPL1, RIMKLB, RIMS3, RIN1, RIPK2, RLN1, RMND5B, RMP64, RND3, RNF10, RNF112, RNF145, RNF157, RNF169, RNF19A, RNF215, RNF216, RNF217, RNF44, RNFT2, RNPC3, RNPS1, RPGR, RPGRIP1, RPIA, RPL11, RPL12, RPL13, RPL13A, RPL14, RPL18, RPL18A, RPL22, RPL23, RPL24, RPL26, RPL28, RPL29, RPL30, RPL32, RPL35, RPL35A, RPL36, RPL37, RPL39, RPL39L, RPL5, RPL7A, RPN1, RPRM, RPS11, RPS13, RPS14, RPS15, RPS16, RPS18, RPS19, RPS21, RPS23, RPS24, RPS25, RPS27, RPS27A, RPS29, RPS3A, RPS6, RPS6KL1, RPS7, RPS8, RPUSD3, RRAD, RRAGD, RRAS, RSBN1, RSPH3, RTCA, RTKN, RTL8A, RTL8C, RUBCN, RUBCNL, RUFY3, RUNDC3A, RUNX2, RUNX3, RUVBL2, RWDD2A, RXRB, RYK, RYR1, S100PBP, S1PR1, SAA1, SAA2, SACS, SALL4, SAMD4A, SAMD4B, SANBR, SASS6, SAT2, SAV1, SAXO4, SBF2, SCAMP1, SCARB1, SCML1, SCML2, SCN8A, SCRN2, SDHAF1, SEC11A, SEC14L2, SEC23A, SECISBP2, SEH1L, SEL1L3, SELENOH, SELENON, SELENOW, SEMA3B, SEMA3C, SEMA4B, SEMA4D, SEMA4F, SEMA6B, SENP5, SENP6, SERAC1, SERINC2, SERPINA3, SERPINB3, SERPINB7, SERPINB8, SERTAD3, SESN1, SESN2, SETD5, SF3B6, SFI1, SFN, SGK3, SGMS2, SGPP2, SH3D19, SH3GLB1, SH3RF2, SHC1, SHC2, SHISA3, SHISAL1, SHKBP1, SHMT2, SHROOM1, SIAH1, SIGIRR, SIK1, SIKE1, SIMC1, SINHCAF, SIRAL2, SIX4, SKIC3, SLC12A7, SLC12A8, SLC13A3, SLC16A1, SLC19A2, SLC19A3, SLC1A4, SLC22A23, SLC22A31, SLC25A27, SLC25A29, SLC25A32, SLC25A35, SLC25A36, SLC25A5, SLC29A1, SLC29A2, SLC2A6, SLC30A7, SLC35A3, SLC35D2, SLC35D4, SLC35F2, SLC35G2, SLC38A1, SLC38A2, SLC39A10, SLC39A4, SLC43A1, SLC45A3, SLC47A1, SLC48A1, SLC4A3, SLC4A7, SLC5A3, SLC6A15, SLC6A16, SLC6A6, SLC6A8, SLC71A1, SLC75A1, SLC7A11, SLC7A2, SLC9A5, SLC9B2, SLCO4A1, SLIT2, SMAD5, SMAD9, SMARCA4, SMARCC2, SMC6, SMIM13, SMIM20, SMIM45, SMKR1, SMOX, SMTN, SMYD5, SNAI1, SNAPC1, SNCG, SNRNP35, SNRPA, SNTB2, SNU13, SNX25, SNX27, SNX7, SNX9, SOCS2, SOCS4, SOCS5, SOD2, SORBS1, SORT1, SOS1, SOWAHB, SOWAHC, SOX1, SOX12, SOX7, SPAG4, SPARCL1, SPCS3, SPIDR, SPINT2, SPIRE1, SPOCD1, SPRY2, SPRY4, SPSB3, SPTBN2, SPTSSA, SPTSSB, SQLE, SRC, SREBF2, SREK1IP1, SRGAP1, SRI, SRPK1, SRRM1, SRRM2, SRSF5, SS18L1, SSH1, SSPN, SSX2IP, ST3GAL3, ST6GALNAC5, ST6GALNAC6, ST7L, STAMBPL1, STARD4, STAT5A, STAT5B, STAU2, STC1, STK17A, STK3, STMN3, STOX2, STRIP1, STRN3, STX6, STXBP1, STXBP3, SUGP2, SULT1A1, SULT1A2, SUPV3L1, SUSD2, SUSD3, SVIP, SWI5, SYCP2L, SYDE2, SYNGR2, SYNGR3, SYT7, TADA1, TAF13, TAF1A, TAF1B, TAF4B, TAF7, TAFA3, TAL1, TAPBP, TARBP1, TAS2R10, TBC1D14, TBC1D16, TBC1D25, TBC1D30, TBC1D4, TBCB, TBL2, TBL3, TCEA3, TCERG1, TCF20, TCIM, TCOF1, TCTN1, TDRD3, TDRKH, TDRP, TEAD2, TEC, TENT5C, TESMIN, TEX10, TFAP2A, TFCP2L1, TFDP2, TGDS, TGFB1, TGFB2, TGFBR3L, TGIF1, TGIF2, TGM2, THAP2, THBS3, THBS4, THOC6, THSD1, TIAL1, TIGD1, TIMM10B, TIMM50, TLCD4, TLX3, TM4SF19, TMCO6, TMED5, TMED8, TMEM120B, TMEM131L, TMEM132A, TMEM147, TMEM167B, TMEM168, TMEM170B, TMEM192, TMEM200B, TMEM225B, TMEM231, TMEM38A, TMEM41B, TMEM44, TMEM51, TMEM52B, TMEM63A, TMEM63B, TMEM65, TMEM68, TMEM8B, TMEM91, TMSB10, TMTC4, TNC, TNFAIP2, TNFAIP3, TNFAIP8, TNFRSF10B, TNFRSF13C, TNFRSF21, TNIP1, TNNT1, TOMM5, TOMM70, TOP1MT, TOX, TOX2, TP53TG3D, TP63, TPBG, TPCN1, TPD52, TPP2, TPPP3, TPRA1, TPST1, TPST2, TRABD2A, TRAF3, TRAF5, TRAF7, TRAM1L1, TRAP1, TRAPPC6B, TRIB1, TRIB3, TRIM17, TRIM33, TRIM39, TRIM41, TRIM7, TRIM8, TRIML2, TRIQK, TRMT10C, TRMT11, TRMT112, TRMT13, TRMT5, TRMU, TRPC1, TRPS1, TRPV4, TSC2, TSC22D1, TSC22D2, TSEN15, TSEN2, TSKU, TSLP, TSNARE1, TSPAN5, TSPYL1, TSPYL2, TSPYL4, TSTD1, TSTD2, TTBK2, TTC17, TTC28, TTC31, TTC32, TTC7B, TTF2, TTLL10, TTLL3, TUB, TUBB3, TUG1, TXLNG, TXNDC12, TXNDC16, TXNIP, TXNRD3, UAP1, UBA2, UBA5, UBA6, UBAC2, UBALD1, UBALD2, UBE2B, UBE2E2, UBE2H, UBE2I, UBE2J1, UBE2V1, UBE2V2, UBL4B, UBN1, UBN2, UBXN7, UCHL1, UCK2, UCP2, UGCG, UGGT2, ULK2, UNC13B, UNKL, UPP1, UQCC4, UQCRFS1, URGCP, URI1, USF3, USP45, USP49, USP53, UTP18, UVRAG, UXT, VAMP2, VASN, VAT1, VAV3, VCL, VEGFB, VHL, VKORC1L1, VPS54, VPS72, VWDE, WARS2, WDFY2, WDR11, WDR12, WDR17, WDR19, WDR20, WDR24, WDR27, WDR3, WDR35, WDR47, WDR5B, WDR62, WDR77, WEE1, WHAMM, WHRN, WIPF1, WIPF3, WNT10B, WNT2B, WNT5B, WRAP73, WRN, WWTR1, XBP1, XK, XPNPEP3, XPOT, YAF2, YEATS2, YIPF1, YOD1, YPEL1, YPEL5, YY1, ZBED4, ZBED5, ZBED8, ZBTB10, ZBTB11, ZBTB21, ZBTB26, ZBTB3, ZBTB38, ZBTB39, ZBTB46, ZBTB5, ZBTB6, ZBTB7A, ZBTB8A, ZC2HC1A, ZC3H11A, ZC3H12A, ZC3H6, ZCCHC7, ZCRB1, ZDBF2, ZDHHC1, ZDHHC18, ZDHHC2, ZDHHC23, ZDHHC7, ZFP36, ZFP36L1, ZFP82, ZFYVE21, ZIC2, ZIC5, ZKSCAN1, ZMAT3, ZMIZ2, ZMYM1, ZNF121, ZNF169, ZNF22, ZNF280C, ZNF281, ZNF284, ZNF292, ZNF318, ZNF333, ZNF337, ZNF33B, ZNF341, ZNF354A, ZNF354B, ZNF354C, ZNF391, ZNF432, ZNF483, ZNF496, ZNF506, ZNF507, ZNF516, ZNF519, ZNF525, ZNF529, ZNF556, ZNF558, ZNF585A, ZNF598, ZNF621, ZNF623, ZNF644, ZNF649, ZNF652, ZNF675, ZNF692, ZNF696, ZNF699, ZNF710, ZNF736, ZNF740, ZNF76, ZNF761, ZNF77, ZNF805, ZNF839, ZNF91, ZNHIT6, ZP3, ZSCAN30, ZSCAN32, ZSCAN9, ZSWIM4, ZYG11A, ZYX
